Paper: PMC4701930
Gene lists read by software from the paper's tables and supplementary files (Rummagene). Names were converted to human gene symbols, whatever the organism studied; row order is not kept.

Column: Table_4.XLSX-Supplementary_file_4_log2ratio-Protein_name
Caption: Click here for additional data file
Genes (132): KIF2C, SF3A3, ATG12, UBE4A, SPAG9, SEC24C, KHDRBS1, ATP5PO, TYMS, RPS6, SUPT4H1, GAPVD1, PMM2, HMGN2, EEF1B2, SAP30, CTSA, H2BC12, JAK1, KRT1, ZNF740, AATF, DDX55, GGH, AAK1, PSMA6, SAMD9, TIMM8A, PSPC1, SCAF4, ANXA1, SNX15, PSMB4, RBM12B, DLGAP4, MPG, BRK1, TBC1D15, RFC5, CYB561D2, PRKAA1, SLC25A24, NDUFS2, HACD2, RALY, RPS7, HNRNPL, PFKFB2, SUMO2, CHD8, H2AC4, SURF4, MRPS25, PFDN6, MEST, AMMECR1, EIF3K, GORASP2, FBXW11, SCAMP3, UQCRQ, VAMP2, VAPB, YWHAG, NOP56, TRRAP, MRPL35, MRPL1, NUP160, ETFA, CAP1, COL6A1, UBE2O, CHERP, ASMTL, CHID1, RTF1, H2BC11, SP100, TMSB10, RRAGC, RNF123, RPS16, SERPING1, UBFD1, LMAN2, MTFR1L, MCM7, CMTR1, BROX, MRC2, CAPRIN1, ATP5ME, USP48, EIF2B4, TUBA4A, NME1, PAPOLA, DAZAP1, COX6B1, DCTN4, URB2, NEMF, UACA, PISD, DDX41, PPFIA1, DAGLB, PTPN14, TBCA, RFC3, DRAP1, VAMP3, TRAPPC3, KRT10, CPSF2, GJA1, EPS8, PCK2, VPS39, TRMT10C, GAK, GHITM, SLC25A13, LTN1, PSMD6, NOSIP, FGFR1OP2, INTS1, DNAJC2, FAM50A, H2AZ1

Column: fendo-06-00192.nxml--Protein_name
Caption: protein–protein interaction network of these 27 significantly differentially expressed proteins with a controlled FDR <0.**1**  Significantly differentially expressed proteins according to the LPE test with a FDR <0.1KRT1GORASP2NUTF2NANSRFC5TYMSLMAN2RALYMVKLAMP1EIF5BBOP1CHMP2BCRYZLXNPDXK, HEL-S-1aHEL-S-91n, PSMD8DDX55AGFG1RPL28KPNA3PSMD4RPL6MRPS25PSMB4
Genes (23): PSMB4, MVK, TYMS, GORASP2, RFC5, RALY, LAMP1, MRPS25, EIF5B, RPL28, KRT1, LMAN2, PSMD4, DDX55, CRYZ, CHMP2B, BOP1, RPL6, NANS, NUTF2, KPNA3, AGFG1, LXN
